Paper: PMC497045
Source: Rummagene, which extracts columns of genes from supplementary tables. Genes are given as human symbols even where the study used another organism, and not in the table's order.

Column: 1471-2407-4-39.nxml--Symbol
Caption: least 3 per 100,000 tags. Subsequently, we selected for tags expressed at less than **2**  Astrocytoma associated genes validated by real-time PCRCHI3L2NMBVCAM1SAA1SMOC1ADORA3CRFCSRP2AQP1TYMSTOP2AABCC3MGP
Genes (12): ABCC3, ADORA3, AQP1, CHI3L2, CSRP2, MGP, NMB, SAA1, SMOC1, TOP2A, TYMS, VCAM1
